Paper: PMC6690157
Gene lists read by software from the paper's tables and supplementary files (Rummagene). Names were converted to human gene symbols, whatever the organism studied; row order is not kept.

Column: fgene-10-00665.nxml--Gene_symbol
Caption: The prioritized functional candidate genes based on the score described above are shown in **Table 2**  Summary of candidate genes associated with P. salmonis resistance for CS, RT, and AS ranked by score, which is simply based on the number of appearance of each gene across the following categories: i) species (CS, RT, and AS), ii) trait definitions (DD and BS), and iii) groups (A–D)NRTPKDDXARL5BLFABPGIMAP4HS3ST3A1KIF2CMYO3BNLRP12RABCACNB2TDRD9FGDGIMAP8HINT1KIF15NLRC3COL12LYZ2MRC1TAPBPR
Genes (16): TDRD9, NLRP12, GIMAP4, HS3ST3A1, MYO3B, CACNB2, TAPBPL, GIMAP8, NLRC3, KIF15, MRC1, AKR1C3, AGFG1, HINT1, KIF2C, ARL5B
